Paper: PMC8377882
Gene lists read by software from the paper's tables and supplementary files (Rummagene). Names were converted to human gene symbols, whatever the organism studied; row order is not kept.

Column: 13287_2021_Article_2420.nxml--Target_antigens; 13287_2021_Article_2420.pdf-6-Target
Caption: AML microenvironment can be contributed to discovering the enthusiastic and proper target antigens (Table **1**)  AML target moleculesCD7CD33CD38CD44v6CD70CD123FLT3CCL1LeYFRβLILRB4NKG2DPR1WT1mLPAIDH1(R132)IDH2(R140)NPM1mutNOTCH2MUC1CD96PRL3IL12RB1
Genes (15): CCL1, KLRK1, WT1, CD70, CD96, IL12RB1, LILRB4, FLT3, MUC1, IL3RA, TMEM37, CD33, NOTCH2, CD38, CD7
